Paper: PMC9842641
Source: Rummagene, which extracts columns of genes from supplementary tables. Genes are given as human symbols even where the study used another organism, and not in the table's order.

Column: 41598_2023_Article_27540.nxml--Name
Caption: the String database. The core target network graph was composed of 99 nodes and 8**2**  The 9 core targets of detailed information on the screeningIL-1βmTORCaspase 3VEGFASTAT3MAPK1JUNTNF-αEGFR
Genes (5): EGFR JUN MAPK1 STAT3 VEGFA

Column: 41598_2023_27540_MOESM3_ESM.xlsx-Supplementary_Table_1-Unnamed_4
Caption: database combined with literature supplementation. These components and their information were presented in Table **1**  Supplementary Table S1
Genes (240): ABCB11 ACACB ACE ACHE ADCYAP1 ADK ADORA1 ADORA2A ADORA2B ADORA3 ADRA1A ADRA1D ADRA2A ADRA2B ADRA2C ADRB1 ADRB2 ADRB3 AGTR1 AGTR2 AKR1B1 ALDH2 ALK ALPL AR ATP12A ATP1A1 AURKA AURKB AVPR1A BACE1 BAX BCHE BCL2A1 BCL2L1 CALCRL CAPN2 CASP1 CASP3 CCNT1 CCR1 CDK1 CDK2 CDK8 CERT1 CES2 CHEK1 CHEK2 CHRM2 CNR1 CRHR1 CSF1R CSNK2A1 CSNK2A2 CTSD CTSE CYP17A1 CYP19A1 CYP24A1 CYP2C19 CYP2C9 CYP2D6 CYP3A4 CYP51A1 DRD1 DRD2 DRD3 ECE1 EGFR EIF4A1 EPHB4 EPHX2 ERBB2 ESR1 ESR2 ESRRA ESRRB F10 F2 F2R F7 FASN FCER2 FGF1 FGF2 FGFR1 FKBP1A GABRA5 GAK GBA2 GLI1 GLRA1 GLRA2 GPR18 GPR55 GRM2 GYS1 HDAC1 HDAC3 HDAC4 HDAC6 HDAC8 HMGCR HPSE HSD11B1 HSD11B2 HSP90AA1 HTR1A HTR1B HTR2A HTR2B HTR2C HTR6 IFNG IL1B IL2 IL6ST IMPDH1 IMPDH2 INSR IRAK4 ITGAL JAK1 JAK2 JAK3 JUN KDR KIT LGALS3 LGALS4 LGALS8 LIMK1 LIMK2 LRRK2 MAOA MAOB MAP2K1 MAP2K4 MAP3K11 MAP3K9 MAPK1 MAPK11 MAPK14 MAPK8 MAPK9 MCHR1 MDM2 MET METAP2 MKNK2 MME MMP1 MMP13 MMP2 MMP8 MMP9 MTNR1A MTNR1B MTOR NFKBIA NPC1L1 NR1H3 NR1I2 NR1I3 NR3C1 NR4A2 NTRK1 OPRD1 OPRM1 P2RX3 PCNA PCSK7 PDE10A PDE11A PDE2A PDE4B PDE5A PDE6A PDPK1 PGK1 PIK3CA PIK3CB PIK3CD PIK3CG PIM1 PIM2 PPARG PPM1A PPP1CC PPP2CA PRF1 PRKCA PSMG1 PTAFR PTGER1 PTGES PTGFR PTGS1 PTGS2 PTK6 PTPA PTPN1 PTPRA PYGL RASGRP3 REN RORC S1PR1 S1PR3 SCD SCN9A SF3B3 SGK1 SHBG SIGMAR1 SIRT2 SLC28A2 SLC29A1 SLC2A4 SLC5A1 SLC5A2 SLC6A2 SLC6A3 SLC6A4 SLC8A1 SMO STAT3 SYK TACR2 TBXAS1 TLR9 TNF TRPV4 TTL TYMS UGCG UGT2B7 UPP1 VDR VEGFA

Column: 41598_2023_27540_MOESM5_ESM.xlsx-Supplementary_Table_3-Unnamed_2
Caption: and 20(R)-Protopanaxadiol (PPD) had more targets than other ginsenosides. Integrating five disease databases yielded 4**3**  Supplementary Table S3
Genes (101): ACHE ADCYAP1 ADORA1 ADRA1D ADRA2A ADRA2B ADRA2C AGTR1 AGTR2 ALDH2 ALK AR ATP12A ATP1A1 AURKA BACE1 BAX BCHE BCL2L1 CASP1 CASP3 CDK1 CSF1R CYP17A1 CYP19A1 CYP2C19 DRD1 DRD2 EGFR ESR1 F2 F7 FGF1 FGF2 GLI1 GLRA1 HDAC1 HDAC4 HDAC6 HMGCR HPSE HSD11B1 HSD11B2 HSP90AA1 HTR2A HTR2B IFNG IL1B IL2 JUN KDR LGALS3 MAOA MAP2K1 MAP2K4 MAPK1 MAPK14 MAPK8 MCHR1 MET METAP2 MMP9 MTOR NCOA2 NFKBIA NPC1L1 NR1H3 NR1I3 NR3C1 NR3C2 PCNA PDE10A PIK3CA PIK3CB PIK3CD PIK3CG PRF1 PRKCA PSEN2 PTAFR PTGS2 PTPA PTPN1 RORC S1PR1 S1PR3 SIRT2 SLC29A1 SLC2A4 SLC5A1 SLC5A2 SLC6A2 SLC6A4 STAT3 SYK TLR9 TNF TYMS UGT2B7 VDR VEGFA
